Paper: PMC11842381
Gene lists read by software from the paper's tables and supplementary files (Rummagene). Names were converted to human gene symbols, whatever the organism studied; row order is not kept.

Column: DataSheet1.pdf-0-Antibody_Reagent
Genes (14): LAMP1, CXCR5, CD19, FAS, IL7R, KLRG1, SELL, CD8A, CD44, IL2, SDC1, LAMP2, CD4, PTPRC
